Paper: PMC9886283 (part 205 of 238)
Gene lists read by software from the paper's tables and supplementary files (Rummagene). Names were converted to human gene symbols, whatever the organism studied; row order is not kept.

Column: Table1.XLSX-target_module_dn_symbol-Unnamed_164
Caption: Click here for additional data file
Genes (2474): AAR2 AARS1 AATF ABCA1 ABCA2 ABCA6 ABCA7 ABCB6 ABCC10 ABCC6 ABCC8 ABCD3 ABCE1 ABCF2 ABCF3 ABHD18 ABHD6 ABLIM1 ABTB2 ACACA ACAD8 ACAP1 ACAT1 ACBD3 ACBD4 ACD ACIN1 ACKR4 ACOT13 ACOT9 ACP3 ACSM3 ACTB ACTC1 ACTMAP ACTN1 ACTN2 ACTR10 ACTR1A ACTR5 ACTR6 ACVR2A ADAM10 ADAM17 ADAM19 ADAM28 ADAM30 ADAM9 ADAMTS6 ADAMTS8 ADAP2 ADARB1 ADCY7 ADGRG1 ADGRG6 ADGRL2 ADH5 ADI1 ADIPOR1 ADK AEN AFF4 AGAP1 AGAP2 AGFG2 AHI1 AHNAK AIDA AIMP1 AIMP2 AK2 AK5 AKAP10 AKAP3 AKAP7 AKR1B1 AKR1B10 AKR1C2 AKR7A2 AKT1 AKTIP ALAD ALCAM ALDH18A1 ALDH1A3 ALDH3A1 ALDH4A1 ALDH9A1 ALG5 ALG6 ALG8 ALOX15B AMD1 AMOTL2 AMPD1 AMT ANAPC1 ANAPC13 ANAPC5 ANGEL2 ANGPT2 ANGPTL4 ANKRD12 ANKRD6 ANO2 ANO3 ANP32A ANP32B ANP32E ANPEP ANXA3 ANXA4 ANXA5 ANXA7 AP1G1 AP1S2 AP3B2 AP3M2 AP4E1 AP4S1 APAF1 APBA3 APBB3 APEX1 APH1B APOBEC2 APOBEC3C APOBR APOL1 AQP3 ARAP1 ARAP3 ARFGEF2 ARFIP2 ARHGAP4 ARHGAP5 ARHGDIA ARHGDIG ARHGEF10 ARHGEF2 ARHGEF9 ARID1A ARID3A ARID4B ARL1 ARL2 ARL2BP ARL4C ARL6IP4 ARL6IP5 ARMC1 ARMC6 ARMCX4 ARMCX6 ARNT2 ARPC1B ARPC5 ARPP19 ARPP21 ARSB ARSF ASAP2 ASB1 ASB8 ASCC1 ASF1A ASF1B ASIC3 ASPA ASPM ASS1 ASXL2 ATAD3A ATF1 ATF4 ATF5 ATF7IP2 ATG101 ATG4A ATG4B ATMIN ATOX1 ATP11A ATP13A2 ATP1B1 ATP1B2 ATP1B3 ATP2B2 ATP2B3 ATP5F1B ATP5F1E ATP5IF1 ATP5ME ATP5MF ATP5MJ ATP6V0B ATP6V0E1 ATP6V1B2 ATP6V1D ATP6V1G1 ATPAF2 ATR ATXN1 AURKA AURKAIP1 AUTS2 AVPI1 AVPR1A AXL B2M B3GALT4 B3GNT2 B4GALT2 B4GALT6 B4GAT1 BACE2 BAD BAG3 BANF1 BASP1 BATF3 BAZ1A BBLN BBX BCAN BCAP31 BCAS2 BCCIP BCHE BCKDHB BCKDK BCL11B BCL2L11 BCL2L13 BCL7B BCL7C BCLAF1 BECN1 BEST1 BEX1 BEX4 BFSP1 BICRAL BID BIN1 BIN2 BIN3 BIRC3 BIRC5 BLCAP BLM BLMH BLTP1 BLTP2 BLVRA BMI1 BMS1 BNIP3 BNIP3L BPHL BPNT2 BRCC3 BRD3 BRD9 BRMS1 BRSK2 BRWD1 BSPRY BTBD1 BTBD3 BTF3 BTG2 BTRC BUB1 BUD23 BUD31 BZW1 C11orf58 C14orf132 C17orf75 C1GALT1C1 C21orf91 C2CD5 C2orf68 C3orf18 C5orf15 C6 C6orf62 C7 CA2 CABP1 CACNA1C CACNA1I CACNB4 CACNG3 CALCOCO1 CALML4 CALR CAMK1G CAMK2B CAMKV CANT1 CAPG CAPN15 CAPN7 CAPNS1 CAPZA2 CARS1 CASC3 CASP10 CASP5 CAV1 CAVIN2 CAVIN3 CBLN1 CBR4 CBX7 CCDC134 CCDC177 CCDC181 CCDC81 CCDC85B CCDC86 CCL11 CCL21 CCL5 CCN1 CCNA2 CCNB1 CCNB1IP1 CCNB2 CCND1 CCNE2 CCNF CCNG1 CCP110 CCR2 CCR5 CCT3 CCT4 CCT5 CCT6A CCT7 CD151 CD160 CD164 CD1A CD1D CD320 CD40 CD44 CD48 CD52 CD79B CD81 CD9 CD99 CDA CDADC1 CDC123 CDC20 CDC23 CDC5L CDC7 CDCA4 CDH13 CDH16 CDH2 CDH20 CDH22 CDIP1 CDK1 CDK10 CDK2AP2 CDK3 CDK4 CDK6 CDK7 CDKN1B CDKN2D CDR2L CEBPB CELF2 CENPA CENPF CENPN CENPO CENPU CEP162 CEP170 CEP170B CEP295 CEP55 CEP72 CEP85 CES2 CFAP410 CFAP69 CHAC1 CHAD CHD5 CHD9 CHERP CHM CHMP1B CHMP2A CHMP3 CHMP4A CHMP6 CHMP7 CHPT1 CHRDL1 CHST1 CHTOP CHUK CIAO3 CIDEA CIITA CINP CIRBP CIRSR CIT CKAP4 CKAP5 CKB CKS1B CKS2 CLASRP CLBA1 CLCF1 CLEC5A CLIC4 CLIC5 CLN6 CLOCK CLPB CLPTM1 CLSTN1 CLTCL1 CLUH CMC2 CMPK1 CMTM6 CNGA1 CNIH4 CNKSR1 CNN2 CNOT4 CNOT7 CNPPD1 CNTN2 COA1 COG2 COG5 COL6A2 COL8A2 COLEC12 COMMD4 COMMD9 COPE COPS2 COQ10B CORIN CORO1A COX11 COX16 COX4I1 COX5A COX5B COX6B1 COX8A CPE CPED1 CPLANE1 CPNE3 CRABP1 CRABP2 CRAT CRB1 CRBN CRELD2 CRISP3 CRISPLD2 CRLF3 CRTC3 CRYL1 CSE1L CSF1 CSF3R CSGALNACT1 CSK CSNK1A1 CSNK1G1 CSNK1G3 CSNK2A2 CSNK2B CSPG4 CSPG5 CSPP1 CSRNP2 CSRNP3 CSTF1 CSTF2 CTBS CTDSP2 CTNND1 CTPS1 CTPS2 CTR9 CTSA CTSB CTSD CTSF CTSW CUBN CUEDC1 CUL7 CUTC CWF19L1 CXCL10 CXCL12 CXCL9 CXCR2 CXCR4 CXXC4 CYB561D2 CYB5B CYBA CYBB CYBRD1 CYCS CYFIP1 CYFIP2 CYP2R1 CYP3A4 CYRIB CYTH2 CYTIP DAAM2 DACH1 DAG1 DARS2 DBF4 DBN1 DBP DCAF10 DCAF4 DCBLD2 DCK DCLK2 DCN DCPS DDAH1 DDB2 DDOST DDR2 DDX10 DDX11 DDX18 DDX19A DDX24 DDX39A DDX42 DDX46 DDX54 DDX56 DENND4A DENND6B DERA DESI2 DHCR24 DHFR DHODH DHRS7B DHX15 DHX16 DHX32 DHX34 DIAPH1 DICER1 DIO3 DIPK1A DKC1 DLD DLG2 DLGAP5 DLST DLX5 DMAC2L DMPK DNAAF1 DNAAF2 DNAH17 DNAJA1 DNAJB12 DNAJC6 DNAJC7 DNAJC8 DNAJC9 DNASE1L3 DNPH1 DNTTIP2 DOC2A DOCK3 DOK3 DOLK DOLPP1 DOP1A DPH2 DPM1 DPP6 DPYSL4 DR1 DRC8 DSCC1 DSP DST DTX3 DTX4 DUS1L DUSP11 DUSP3 DUSP5 DUT DYNC1H1 DYNC1LI1 DYNLL1 DYNLRB1 DYNLT1 E2F8 EAF2 EBI3 EBNA1BP2 EBP ECD ECH1 ECHDC3 ECHS1 ECI1 ECI2 ECPAS ECT2 EDF1 EED EEF1A1 EEF1AKMT3 EEF1B2 EFCAB11 EFHC1 EFHD2 EFNB1 EFNB2 EFR3B EGFL6 EGLN3 EHBP1 EIF3E EIF3I EIF4A1 EIF4A2 EIF4A3 EIF4EBP1 EIF4H EIF5 ELAC2 ELAVL4 ELF3 ELF4 ELK1 ELL2 ELMO1 ELOC ELOVL1 ELOVL2 EML1 EML2 EML3 EMX2 ENDOG ENO1 ENOSF1 ENOX2 ENPEP ENTPD1 ENY2 EPAS1 EPB41L2 EPB41L4A EPB41L5 EPHA2 EPHA4 EPHA5 EPHB1 EPHB2 EPRS1 EPS8 ERBB2 ERCC6L ERLIN2 ERMAP ERO1A ERO1B ERP29 ESF1 ESPL1 ESR1 ESRRA ESYT1 EVL EXOSC2 EXOSC5 EXOSC8 EXOSC9 EXT1 EXTL1 EYA1 EYA3 F10 F12 F2RL1 FAAH FABP5 FABP7 FADD FADS1 FADS3 FAH FAM120A FAM149B1 FAM162A FAM168B FAM20B FAM3C FANCG FANCI FARS2 FASN FASTKD1 FASTKD2 FAT2 FAU FAXDC2 FBLN5 FBN1 FBN2 FBXL15 FBXL7 FBXO21 FBXO7 FCGR2B FCRL2 FDFT1 FFAR3 FGD2 FGD6 FGF12 FGF2 FGF5 FGFR1 FGGY FH FHIT FHL1 FHOD1 FIBP FIS1 FKBP11 FKBP1A FKBP1B FKBPL FKRP FKTN FLCN FLT4 FN1 FNBP1L FNTA FOLR3 FOS FOSB FOXJ1 FOXJ3 FOXN1 FOXO1 FPR1 FPR3 FRG1 FRMPD4 FRS2 FSD1 FUS FUT1 FXR1 FXR2 FXYD3 FXYD7 FZD4 G3BP1 GAA GAB1 GAB2 GABRA3 GABRA4 GABRG2 GAD2 GADD45GIP1 GAGE1 GALNS GALNT1 GALNT12 GALNT7 GART GAS2 GAS2L1 GATA3 GATAD2A GBX2 GCDH GCH1 GCNT1 GDE1 GDF15 GDI2 GDPD2 GEMIN2 GEMIN4 GEMIN6 GET1 GFER GFOD1 GGCX GGNBP2 GIPC1 GIT1 GJA1 GJA5 GJB3 GJC1 GLB1L GLI2 GLOD4 GLYAT GMEB2 GMIP GNA11 GNA13 GNAI1 GNAI2 GNAI3 GNAS GNG12 GNG3 GNL3 GNRH1 GNS GOLGA3 GOLGA5 GOLT1B GORASP2 GOT2 GPATCH2L GPBP1L1 GPC4 GPI GPN1 GPN2 GPR132 GPR161 GPR162 GPR3 GPR37 GPR63 GPR87 GPRC5A GPRC5C GPS1 GPT GRAP GRB14 GRB2 GRB7 GREB1L GRIK1 GRIK4 GRK3 GRN GRPEL1 GSAP GSDMB GSE1 GSN GSPT1 GSS GSTK1 GSTO1 GSTP1 GSTZ1 GTF2H5 GTF3C4 GTPBP1 GTPBP8 GUF1 GUK1 GYS2 H2AC18 H2BC11 H2BC12 H3-3B H6PD HADH HAND2 HAUS4 HCN2 HDAC1 HDLBP HEATR6 HEBP2 HEMK1 HES2 HGD HGF HGH1 HIC1 HIF1A HIF3A HIGD1B HIGD2A HIKESHI HINFP HIRA HIVEP1 HJURP HK1 HK2 HLA-F HLTF HMBS HMCES HMGA1 HMGB1 HMGCR HMGN2 HMMR HMOX1 HNRNPA0 HNRNPD HNRNPDL HNRNPF HNRNPH3 HNRNPM HNRNPUL1 HOMER1 HOXB3 HOXC6 HP1BP3 HPCA HPS6 HPSE HRAS HS3ST1 HS6ST1 HSD11B1 HSD17B10 HSD17B2 HSD17B6 HSPA14 HSPA4 HSPA8 HSPB1 HSPB3 HSPB8 HSPE1 HTATSF1 HTR2A IARS2 IBTK ICAM3 ICE2 ICMT IDI1 IER2 IER3 IFI35 IFNAR1 IFNGR2 IFRD1 IFRD2 IFT20 IFT22 IFT38 IFT70A IK IKBKG IKZF5 IL10RA IL17B IL20RA IL24 IL33 IL4R IL6 IL6ST IMP3 IMPA2 IMPACT INCENP ING3 ING4 INHBA INHBB INPP5B INPP5D INPP5F INSL3 INTS13 IP6K1 IP6K2 IPO5 IPO9 IQCE IQGAP1 IQSEC2 IRAK1 IRAK4 IRF7 ISOC2 ITGA2 ITGA3 ITGB1BP2 ITM2C ITPKB ITSN2 JADE2 JAG1 JARID2 JHY JMJD6 JPH2 JPT1 JUP KAT6A KAT7 KAT8 KATNIP KBTBD11 KCNB1 KCNC4 KCNG1 KCNIP2 KCNJ6 KCNJ9 KCNK10 KCNK15 KCNMB3 KCNMB4 KCNQ2 KCNS3 KCNV1 KCTD17 KDELR1 KDELR2 KDM1A KDM2A KEAP1 KHDRBS1 KIAA0232 KIAA0319 KIAA0513 KIF15 KIF18B KIF20A KIF21B KIF23 KIF2C KIF4A KIRREL1 KL KLC1 KLF8 KLHL20 KLHL24 KLHL4 KLK1 KLRD1 KNOP1 KPNA2 KPNA3 KRAS KRIT1 KRT10 KRT18 KRT31 L2HGDH LAMC1 LANCL1 LAP3 LARP6 LARS1 LARS2 LAT2 LATS1 LCMT1 LCMT2 LDB2 LDHB LEF1 LEPR LGALS1 LGALS3BP LHCGR LIG1 LILRB5 LIMD1 LIN7A LIN7C LITAF LMAN1 LMAN2L LMNB1 LMNB2 LMO3 LONP1 LPAR1 LPAR3 LPAR6 LPGAT1 LRIG2 LRP10 LRP2 LRPAP1 LRRC14 LRRC15 LRRC2 LRRC59 LRRTM4 LSM2 LSM3 LSM4 LSM5 LSM6 LSM7 LSS LTBP3 LY6G5C LY86 LY96 LYPD3 LYPLA1 LYRM4 LZTR1 MACF1 MACIR MACROD1 MAD2L1 MAGED1 MAGEF1 MAGI2 MAGOH MAN1A2 MAN1B1 MAP2 MAP3K12 MAP3K13 MAP3K3 MAP4K1 MAP4K3 MAPKAPK2 MARCKS MARF1 MAST1 MAST2 MBOAT2 MBOAT7 MBTPS2 MC4R MCAT MCM5 MCM6 MCM9 MCMBP MDH2 MEA1 MED22 MED28 MELK MEPCE MERTK MEST METRN METTL4 METTL5 METTL9 MEX3C MFF MFSD6 MGAT2 MGAT3 MGP MID2 MIER2 MIF MIIP MILR1 MIS18BP1 MITF MKI67 MKNK1 MKNK2 MKRN2 MLEC MLLT10 MLST8 MLX MMP2 MMP24 MMP27 MMP28 MMS19 MMUT MN1 MNAT1 MNDA MORC3 MPDZ MPHOSPH10 MPHOSPH9 MPPE1 MPZ MPZL1 MREG MRPL12 MRPL16 MRPL17 MRPL19 MRPL22 MRPL23 MRPL3 MRPL34 MRPL39 MRPL42 MRPL48 MRPL58 MRPS10 MRPS16 MRPS18A MRPS2 MRPS31 MRPS34 MRPS7 MRTFA MS4A2 MSH6 MSL3 MSMO1 MSR1 MSRA MT1X MTA1 MTCL1 MTF1 MTG1 MTHFD1 MTHFD2 MTMR12 MTOR MTUS1 MVP MXD1 MXD4 MXI1 MYBPH MYC MYCBP MYCT1 MYD88 MYL5 MYO10 MYO15B MYO5C MYRF MZB1 N4BP1 N4BP2L1 N4BP2L2 NAA40 NAAA NAALADL1 NABP2 NACA NADK NAE1 NAGA NALF1 NAMPT NAPA NARS1 NASP NAT1 NAT10 NAV3 NCAM2 NCAPH NCF4 NCOA2 NDC1 NDC80 NDOR1 NDUFA3 NDUFA8 NDUFB11 NDUFB2 NDUFS8 NEB NEIL1 NEK2 NEK4 NELFE NENF NET1 NEURL1 NEUROD6 NFAT5 NFATC4 NFE2L1 NFKB1 NFKBIA NFKBIB NFKBIE NFX1 NFYB NHERF1 NHLH1 NHP2 NIBAN1 NID2 NIPA2 NIPAL2 NIPSNAP1 NIT1 NIT2 NKAIN1 NKX2-2 NLGN3 NLGN4Y NMB NME4 NMI NNMT NOAZFP NOD1 NOL11 NOL6 NOL9 NOLC1 NOP53 NOSIP NOTCH1 NOTCH3 NPC2 NPDC1 NPEPL1 NPEPPS NPM1 NPM3 NPR1 NQO1 NR1H3 NR2F6 NRDE2 NRG2 NRIP1 NRXN1 NSD2 NSD3 NSDHL NSMCE4A NT5C NT5DC2 NT5E NUBP1 NUBP2 NUBPL NUCKS1 NUCLEOLIN NUDT1 NUDT15 NUDT18 NUDT6 NUDT9 NUFIP1 NUMA1 NUP107 NUP188 NUP43 NUP62CL NUP85 NUP88 NVL NXF1 NXN NXT1 OAT OCRL ODC1 OGN OLA1 OLIG2 OMG OPA1 OPCML OPTN OR10H3 OR12D2 OR12D3 ORAI2 ORC6 OS9 OSBPL10 OSBPL8 OXA1L OXLD1 OXSR1 P2RX1 P2RX5 P2RX7 P2RY1 P3H2 P3H4 PABPC4 PACC1 PACRG PACS1 PAFAH1B3 PAFAH2 PAICS PAIP1 PAK3 PAK4 PALM PALS1 PAOX PAPPA PAPSS2 PAQR3 PARP2 PARPBP PARVB PATJ PATZ1 PBK PCBD1 PCBP3 PCBP4 PCCA PCDHA9 PCDHB11 PCDHB3 PCGF3 PCIF1 PCLAF PCM1 PCMT1 PCNA PCNT PCYOX1 PCYOX1L PDCD11 PDE1B PDE4A PDE5A PDE6B PDE9A PDGFRA PDHA1 PDHB PDHX PDIA5 PDIA6 PDK3 PDLIM2 PDLIM3 PDLIM4 PDPR PDSS1 PDSS2 PDYN PEA15 PECR PEG10 PELI1 PEMT PENK PEX10 PEX11B PEX16 PEX3 PEX5L PFDN6 PFKFB2 PFKFB3 PFKFB4 PFKL PFKM PFN1 PGAM1 PGAP1 PGAP3 PGBD5 PGD PGK1 PGM3 PGP PGRMC1 PHB1 PHB2 PHC3 PHF20L1 PHF21A PHF24 PHGDH PHIP PHKA2 PHKB PHKG1 PI4K2A PIAS4 PICK1 PIDD1 PIGA PIGF PIGK PIGL PIK3CA PIK3IP1 PIK3R5 PIN1 PINK1 PIP4K2B PITPNA PITPNB PITPNM1 PITRM1 PKN1 PKP1 PLA2G3 PLA2G4A PLA2G4C PLA2R1 PLCG1 PLCG2 PLCH2 PLCL2 PLEKHA2 PLEKHA5 PLEKHF1 PLEKHG3 PLEKHM1 PLK1 PLOD1 PLS1 PLSCR3 PLXNA2 PLXNA3 PLXNB3 PMF1 PML PMVK PNMA1 PNO1 PNOC PNP PNPLA4 PODXL POGZ POLA1 POLA2 POLB POLD2 POLD3 POLDIP2 POLDIP3 POLI POLQ POLR1F POLR2A POLR2B POLR2D POLR2G POLR2H POLR2I POLR3C POLR3G POLR3K POP5 POR PORCN POU2F1 POU6F1 PPA1 PPA2 PPCDC PPIB PPIE PPIF PPIH PPIL2 PPL PPM1B PPM1F PPP1CA PPP1CC PPP1R12B PPP1R13L PPP1R14B PPP1R15A PPP1R16B PPP1R37 PPP1R7 PPP2CA PPP2R2A PPP6C PPP6R2 PPP6R3 PPRC1 PQBP1 PRAF2 PRC1 PRCP PRDM1 PRDM10 PRDM2 PRDX4 PREB PRELID3A PRG4 PRKAA2 PRKAG1 PRKCG PRKDC PRKRA PRMT7 PRP4K PRPF19 PRPF38B PRPF4 PRPH2 PRPS1 PRPS2 PRR14 PRR5L PRR7 PRRC2C PRSS16 PRUNE2 PRX PSAT1 PSD3 PSG2 PSMA7 PSMB4 PSMB5 PSMB7 PSMC4 PSMC6 PSMD11 PSMD3 PSMD7 PSMD8 PSME1 PSME2 PSME4 PSMF1 PSMG1 PSMG2 PSTPIP1 PTBP2 PTBP3 PTDSS1 PTER PTGDS PTGER4 PTK2 PTMA PTP4A2 PTPA PTPN11 PTPN12 PTPN18 PTPN3 PTPN7 PTPRA PTPRCAP PTPRF PTPRH PTPRK PTPRN2 PTPRO PTPRR PTPRU PTX3 PUF60 PUM2 PUS1 PUS7 PUS7L PWP1 PWP2 PYCR3 PYGM QRSL1 QTRT1 RAB11FIP5 RAB22A RAB35 RAB36 RAB5A RAB5C RAB8B RAB9A RABAC1 RABIF RABL3 RACK1 RAD51D RAD54B RAE1 RAF1 RALB RALGPS2 RALYL RASAL2 RASGRP3 RASL10A RASL11B RBBP5 RBBP8 RBCK1 RBM10 RBM14 RBM22 RBM23 RBM28 RBM3 RBM34 RBM42 RBM5 RBM8A RCBTB2 RCC1L RCN1 RCN2 RDH11 RDH14 REEP2 REEP4 REEP5 RENBP RESF1 RETREG3 REV3L RFC2 RFC3 RFPL2 RFX3 RFXAP RGS14 RGS2 RHEB RHOA RHOBTB3 RHOG RHOT1 RIF1 RING1 RIOX2 RIPK4 RIT1 RLN2 RMC1 RMI1 RNASEH2A RNF10 RNF114 RNF122 RNF130 RNF19B RNF220 RNF25 RNF34 RNF6 RNF8 RNMT ROBO1 ROBO3 ROGDI ROR1 RORA RPA1 RPAP3 RPIA RPL11 RPL13A RPL15 RPL17 RPL19 RPL22 RPL23A RPL26 RPL26L1 RPL28 RPL30 RPL31 RPL32 RPL34 RPL35A RPL37 RPL37A RPL38 RPL41 RPLP0 RPP38 RPP40 RPRD1A RPS12 RPS13 RPS14 RPS15A RPS23 RPS24 RPS27 RPS27A RPS27L RPS29 RPS4X RPS4Y1 RPS6KA1 RPS6KA2 RPS6KA6 RPS6KB1 RPS8 RPSA RRAGA RRAS2 RRP1B RRP7A RSAD1 RSRC2 RTCB RTL8C RTN1 RTN2 RTN3 RTN4 RTRAF RUNDC3B RUNX2 RUSC2 RUVBL2 RWDD2B RXRG RXYLT1 RYK RYR1 RYR2 RYR3 S100A10 S100A11 S100A13 S100A4 S100A8 SAC3D1 SACM1L SACS SAE1 SAFB SAMD9 SAR1A SAT1 SCAF8 SCAMP5 SCAND1 SCARB1 SCARF1 SCG2 SCN2B SCN3B SCNN1B SCNN1D SCRIB SCYL2 SDHA SDHAF1 SDHB SEC16A SEC23IP SEC24A SEC24C SEC61A1 SEC61A2 SEC61G SEH1L SEL1L SEL1L3 SELENOW SEMA3A SEMA3C SEMA6D SEPHS1 SERBP1 SERF2 SERINC3 SERP1 SERPINB13 SERPINB9 SERPING1 SERTAD3 SETD2 SETD6 SETDB1 SETMAR SF3B2 SFPQ SGPL1 SGSM2 SH2D3A SH3BGRL3 SHLD2 SHOC2 SIAH1 SIAH2 SIGLEC9 SIK3 SIPA1 SIRT1 SIRT2 SIRT3 SIRT4 SIT1 SKA1 SKAP1 SKIC8 SLAMF7 SLAMF8 SLC11A1 SLC11A2 SLC12A9 SLC14A1 SLC16A1 SLC16A2 SLC1A2 SLC1A5 SLC20A1 SLC22A17 SLC24A1 SLC25A10 SLC25A24 SLC25A3 SLC25A44 SLC25A6 SLC27A5 SLC27A6 SLC2A4RG SLC35B1 SLC35D1 SLC35D2 SLC35E2B SLC35F2 SLC38A2 SLC41A3 SLC68A1 SLC6A12 SLC6A16 SLC7A1 SLC7A5 SLC8A2 SLC9A7 SLCO1C1 SLCO3A1 SLF2 SLIRP SLK SMAD3 SMAP1 SMARCA2 SMARCA5 SMARCB1 SMARCD3 SMARCE1 SMC2 SMC4 SMG5 SMNDC1 SMOX SMPX SMTN SMURF2 SMYD2 SNAPC4 SNED1 SNRNP40 SNRPA1 SNRPF SNRPG SNW1 SNX13 SNX17 SNX5 SNX6 SOCS2 SORBS1 SORD SORL1 SOS2 SOX13 SOX21 SOX4 SP1 SP140 SPACA9 SPAG1 SPAG4 SPAG5 SPAG9 SPART SPATA20 SPATA7 SPATS2L SPCS1 SPDL1 SPIDR SPIN1 SPINK5 SPON1 SPON2 SPOP SPOUT1 SPRY2 SPTAN1 SPTBN1 SPTLC2 SQSTM1 SRBD1 SREK1 SRPRA SRPRB SRPX SRRM2 SRRT SRSF3 SRSF6 SSPN SSX7 ST3GAL1 ST6GAL1 ST7 ST8SIA4 ST8SIA5 STAM2 STAMBP STAT2 STAU1 STIL STK17A STK25 STK39 STMN2 STMN4 STRN3 STT3A STUM STX10 STX2 STX4 STXBP5L STXBP6 STYK1 SUB1 SUCLG2 SUCO SUGP1 SUGP2 SULT2B1 SUMO1 SUOX SUPT20H SUPT6H SUPV3L1 SUSD5 SUSD6 SUV39H1 SVEP1 SYMPK SYN1 SYNE1 SYNE2 SYNJ2BP SZT2 TAC3 TADA3 TAF10 TAF13 TAF1B TAF2 TAF4B TAGLN2 TAGLN3 TALDO1 TAPBPL TARBP2 TAS2R16 TATDN2 TBC1D16 TBC1D22A TBC1D30 TBC1D4 TBC1D8B TBCA TBCB TBCD TBCE TBL1XR1 TBL2 TBL3 TBP TBR1 TBX1 TBX5 TCEA2 TCEAL4 TCF4 TCN1 TCN2 TCOF1 TCP11L1 TDG TDRD7 TEAD3 TECR TEFM TEKT2 TELO2 TENM3 TENT4A TERT TESK1 TESK2 TEX264 TFAP2A TFAP2C TFB2M TFCP2 TFDP2 TFF3 TFPI2 TFR2 TGDS TGFA TGFB3 TGIF2 TGM1 THBS1 THG1L THOC5 THOC7 THTPA THUMPD1 TIMM13 TIMM23 TIMM44 TIMM9 TIMP1 TIMP4 TIPARP TKFC TKT TLL2 TLR1 TLR3 TLR7 TM4SF5 TM6SF1 TM9SF3 TMBIM6 TMCO1 TMCO6 TMED1 TMED10 TMED2 TMEM109 TMEM135 TMEM140 TMEM151B TMEM165 TMEM168 TMEM177 TMEM185B TMEM222 TMEM254 TMEM260 TMEM268 TMEM33 TMEM40 TMEM50A TMEM59L TMEM70 TMEM74B TMEM97 TMPO TMPRSS2 TMSB10 TMX1 TMX4 TNFRSF10B TNFRSF10C TNFRSF12A TNFRSF17 TNFRSF1A TNFRSF21 TNFSF9 TNIP1 TNK2 TNKS TNNI3 TNNT3 TNPO1 TOMM34 TOMM70 TOP1 TOP2A TOP3B TP53 TP53BP2 TP73 TPD52L1 TPI1 TPM1 TPPP TPRA1 TPST1 TPX2 TRAF6 TRAIP TRAK1 TRAM2 TRAPPC3 TRAPPC4 TRAPPC9 TRHDE TRIB1 TRIB3 TRIM13 TRIM27 TRIM28 TRIM45 TRIM46 TRIM62 TRIP12 TRIP6 TRNAU1AP TRO TRPC6 TRPM1 TRPM4 TSC2 TSFM TSGA10 TSKU TSLIG3A TSNAXIP1 TSPAN2 TSPAN3 TSPYL2 TSR1 TTC1 TTC3 TTC31 TTF1 TTLL4 TTPAL TUBA1B TUBA4A TUBB TUBB4B TUBB6 TUBG2 TUFM TUSC3 TUT7 TWF2 TWSG1 TXN TXNDC15 TXNDC9 TXNL4A TXNRD1 TXNRD3 TYMS TYRO3 U2AF1 U2AF2 UAP1 UBA52 UBA6 UBB UBE2C UBE2D3 UBE2L3 UBE2L6 UBE2M UBE2S UBE2V2 UBE2Z UBE3B UBE3C UBN1 UCHL3 UCK2 UEVLD UFC1 UGCG ULK1 UMPS UNC119B UNC13A UNC50 UNC5C UNC93A UNG UPF3B UQCR10 UQCR11 UQCRB UQCRH URM1 USF2 USP1 USP12 USP18 USP20 USP22 USP25 USP27X USP33 USP4 USP48 USP5 USP8 UTP18 UTP25 UVRAG UXT VASP VAT1 VBP1 VCAN VCP VDAC1 VDAC2 VEGFA VEGFB VGLL4 VILL VIPAS39 VPS16 VPS26A VPS37C VPS4B VPS52 VPS53 VRK1 VRK3 WAPL WASF1 WASHC4 WBP1L WDCP WDR12 WDR26 WDR6 WDR82 WDTC1 WFDC1 WFDC2 WFS1 WSB2 WWC3 XBP1 XDH XPO1 XPO6 XRCC5 XYLT2 YAF2 YBX3 YEATS2 YIF1A YIPF5 YIPF6 YJU2 YME1L1 YPEL5 YRDC YTHDC2 YTHDF2 YTHDF3 YWHAB YWHAE ZBP1 ZBTB17 ZBTB5 ZC3H13 ZC3H4 ZC4H2 ZCCHC24 ZCCHC8 ZDHHC14 ZDHHC6 ZFHX2 ZFP36 ZFR2 ZFX ZFYVE26 ZKSCAN4 ZKSCAN8 ZMAT3 ZMAT4 ZMPSTE24 ZMYM1 ZMYM2 ZMYM4 ZMYM5 ZNF10 ZNF112 ZNF135 ZNF142 ZNF146 ZNF174 ZNF225 ZNF226 ZNF234 ZNF236 ZNF239 ZNF248 ZNF268 ZNF273 ZNF280D ZNF282 ZNF318 ZNF331 ZNF334 ZNF337 ZNF34 ZNF35 ZNF354A ZNF395 ZNF440 ZNF446 ZNF460 ZNF484 ZNF506 ZNF544 ZNF592 ZNF623 ZNF654 ZNF688 ZNF7 ZNF750 ZNF75D ZNF79 ZNF83 ZNF839 ZXDC ZYX ZZZ3
